Source: Rummagene, which extracts columns of genes from supplementary tables. Genes are given as human symbols even where the study used another organism, and not in the table's order.

Genes (6): TNF, IL10, TLR2, LTA, TLR9, CISH
Column: pone.0108534.s002.doc-0-Supplementary_Table_S2_Primers_and_probes_used_for_variants_genotyping_by_singleplex_PCR_methods
Caption: analysis was performed with GeneMapper software version 3.7 (Life technologies). The primers and probes (**Table S2**)  Primers and probes used for variants genotyping by singleplex PCR methods. (DOC)  Click here for additional data file

Paper: PMC4177921
